Gene lists read by software from the paper's tables and supplementary files (Rummagene). Names were converted to human gene symbols, whatever the organism studied; row order is not kept.

Genes (11): TBX2 BCAT1 PLCL2 VAMP5 GNA15 KL ACTN4 HOOK1 ENPP4 ZNF185 DACT2
Column: mmc1.pdf-6-Gene_name

Genes (50): CORO6 GNAL EMP1 SORBS1 NAP1L3 SLAIN1 GNA15 ZNF804A ETV7 SPTBN2 KCNQ4 MYO1D TBX2 RASD2 TNIK KRT17 MAGEE1 GRB7 S1PR3 IGF2 ELOVL4 ZFPM2 MAGED4B SERPINA1 HOOK1 PLXNA2 ART5 KDF1 FMN1 NRROS ALPG TRIM36 EDN1 SLC18B1 PLCL2 RHCG PLEKHO1 GPR63 RXFP4 NECTIN3 ADAMTS3 CALD1 GRID1 ALPP DACT2 DRC11 ACTN4 TFAP2C CGNL1 LRRC24
Column: mmc4.xlsx-Heatmap_Matrix-ACTN4_knockout_differential-expression_heatmap; mmc4.xlsx-Selected_DEGs-Selected_differential-expression_genes_and_heatmap_calculations

Paper: PMC13788853
